Gene lists read by software from the paper's tables and supplementary files (Rummagene). Names were converted to human gene symbols, whatever the organism studied; row order is not kept.

Genes (6): PPM1E, PPM1F, PAX3, SP3, CILP2, SP1
Column: pgen.1001369.s013.xls-2_Biv-K4-Biv-Object_name
Caption: the ones active in ESCs become K27-only associated during tissue-specific differentiation (Figure 5D and **Table S6**)  Summary of GeneGo pathway, network, and interactome analysis for Table S5. The file contains multiple worksheets. Legend is the same as that of Table S2.(0.68 MB XLS)  Click here for additional data file

Genes (12): SP1, GH2, WNT3A, LAMC3, WT1, NGF, GRIP1, BMP2, NRTN, NTF3, BDNF, NTF4
Column: pgen.1001369.s013.xls-3_Biv-K4-K27-Object_name

Genes (140): SLC18A2, UNG, SLC5A6, YAE1, SLC2A10, ACOT6, ZNF250, ZNF251, ZNF208, ZNF382, FAM124B, FRY, HDGF, SLC22A3, NAP1L5, MEA1, CYP19A1, SUMO4, LENG9, CITED4, GRSF1, KDSR, C1orf50, SOCS3, P3H1, HPD, CRIP2, CRIP1, MADCAM1, CADM3, PHF7, DSC2, ZNF101, C4orf17, ADH5, SCN3A, FAM86B1, THOC7, RASA2, RSRP1, RETREG2, ZNF10, ZGPAT, ZNF517, CRTAM, GSDME, ZNF75D, TXNDC9, NUTM2D, CARTPT, CORO2A, TWSG1, PCOLCE2, SLC12A4, ZNF324, MBD3L1, RUMY4, GFAP, SLTM, ATP11A, MIP, XAB2, CNTNAP3, HELQ, DNAJC6, PTPN18, SPRY2, ATMIN, INPP4B, OLIG3, ZNF554, ETFRF1, SKP2, DPH2, HSD17B1, RAB3IL1, ZNF761, ALG14, AAMP, LIPA, ZNF74, ACTL6A, ZNF7, MCAM, PPP1R14B, WRAP53, ZNF552, ZNF446, EYA1, KCTD1, SPSB3, NDUFS3, GFPT2, CATSPERG, SOD2, SLC12A1, CLCN2, ATP5IF1, ZNF420, ZNF461, BRINP2, GPD2, TSPAN6, SQOR, LGI3, CYP11A1, ZNF2, ZNF416, ENTR1, SERTAD2, SLC17A7, ZNF440, NCKAP5L, CLN3, OCRL, ALOX5AP, EPN2, SLC7A7, ABR, SETDB1, HOXA2, KIF15, ZNF460, KDM7A, TTC39A, TRIM6, TMEM139, IGSF11, PCOLCE, SIPA1L2, ZNF333, GALC, GSTT2, ZNF621, COL6A2, FXR2, RABL6, ZNF605, CLEC9A, CCDC124
Column: pgen.1001369.s013.xls-4_Biv-Biv-K4-Object_name

Genes (19): TMPRSS5, OR51E2, IL18RAP, PGAM1, KLRC1, IL9R, KLRG1, CLEC10A, FCRL3, TRD, PDGFRL, WNK1, NFAM1, PTGDR2, TLR4, CLEC1B, NETO1, TLR5, LRP3
Column: pgen.1001369.s013.xls-5_Biv-K27-K4-Object_name

Genes (14): SOX2, WNT7B, PAX6, MED1, TLE4, DNMT1, SMAD3, ZSCAN10, KLF13, TBX5, NPPA, LDB1, FSHB, AHR
Column: pgen.1001369.s013.xls-6_Biv-Biv-Biv-Object_name

Genes (19): GATA4, NEUROD1, ISL2, ISL1, NOS1, LHX3, POU4F2, SIX6, NKX2-5, NKX2-2, INSM1, ADCYAP1, TBXT, SHH, TBX20, GRIN2B, PAX6, RAX, NRXN1
Column: pgen.1001369.s013.xls-7_Biv-K27-K27-IDs_in_active_data_set

Genes (131): SMPX, PYGO2, KCNH1, NDUFA5, KCNG3, NOX1, SIX3, SMARCA4, GRK4, PDZD2, ID3, SUZ12, PAX6, BMP4, TCF3, MSX1, ZNF148, SULF1, SHH, MEIS1, ACACB, DLG3, TCF12, REST, TSPY1, PAX4, DPYSL2, WNT5A, LDB2, PRG3, TCF4, MEF2C, PICK1, TBX5, NOS1, DIO2, TBX18, NSA2, ZSCAN10, USF1, GRIN2A, BTF3, SOX5, FGF3, BARX1, JARID2, CGB1, IFT172, HHAT, CNP, CCR8, SSTR5, ATP1A2, LMX1B, CCN4, GRIN2B, HEYL, RLIM, SMAD1, UGT1A8, LDB1, STAT3, TLE4, ATOH7, CGB2, EZH2, AMH, GRK5, ABLIM2, SLC67A1, ELSPBP1, NCAM1, GIP, ID2, KCNE3, POU4F2, CFAP52, MYO16, FABP1, POU4F1, TBX20, LHX3, FGF4, NANOG, ASAH2, KCNV2, CYP2C19, MYF5, EED, SLC26A1, ADSS1, RAX, PKNOX1, CCN2, PBX1, SOX2, LRRTM2, HAND2, CREB1, DCT, RGS4, EMX2, ATOH1, SP3, NPPA, LYL1, SYNJ2BP, MNX1, SYT13, NDUFV1, SIX6, MYH11, SLC44A1, ISL2, TPH2, CLOCK, IFI16, MAZ, ALOX15B, MESP1, SOX9, ATOH8, SYTL3, WNT1, KCNE1, INSM1, GUCY1A1, CASK, ROM1, HSD17B1, SP1
Column: pgen.1001369.s013.xls-7_Biv-K27-K27-Object_name

Genes (676): TIPE3, SOX17, HOXB9, ONECUT2, E2F7, FOXN4, NKX2-2, HOXD11, DMRT1, CACNA1A, CIMAP1D, CYP26C1, SLC32A1, UNCX, CFP, REEP1, SH3GL2, ASIC2, FEZF2, RAB3B, POU3F2, CADM3, TRIM31, ASRGL1, DMRTA2, TRH, IGFBPL1, GATA4, POU3F4, GABRA4, EBNA1BP2, C14orf39, NHLH2, HMX3, DLX1, IHH, CIMIP2C, MYH11, FOXB2, PDX1, LRRTM3, PRDM14, ONECUT3, FADS6, EOMES, GATA5, LHX3, PVALB, SCGN, SERTM1, ATP8A2, CACNG2, WAS, CACNG7, C1QTNF8, CRCT1, CYP26A1, C11orf87, ATP1A3, ADCYAP1, MECOM, LUZP2, XKR7, CNTN2, CLEC4G, XKR4, PGAP4, ERICH4, CDK5R2, DGKG, EIF4E1B, CDHR1, MYRIP, CCDC3, ACTRT2, ZIC3, HOXD12, AMER2, SIM2, SLC30A3, FOXI3, ZAR1, KCNA3, NMBR, FGF23, GATA6, PDE4A, KRTAP12-3, SLC18A2, SLC7A3, DLX2, DAB1, GPR4, MYF6, NKX2-5, CLVS2, GRIN2B, MCEMP1, PHACTR3, RTL4, DLX6, GHSR, IGSF1, CBX8, CNPY1, GABRB3, NALF2, URAD, AATF, KCNQ3, CYP2A13, KLK2, SFTPC, GSPT2, PAGE4, NCAN, FOXL2NB, PROKR2, QRFPR, KCNK12, SLC18A1, CD300C, CAMKV, SLC1A6, MAGEB4, KIF1A, POU4F1, PAX7, MSX2, BMP3, RTBDN, MOS, FOXA2, ZFYVE28, C1QA, CACNG3, DLX5, SIM1, OLIG3, NDUFB11, RFX4, GPR26, ADRA1A, SLC30A2, MYOM2, FOXG1, SEZ6L, ALKAL1, CACNA1H, TBXT, NEUROD2, KCNA5, ITGA9, PCDH17, BPIFA1, HS6ST2, KIRREL3, CASR, ALKAL2, GSC2, TBX20, HOXB7, HTR1A, GBX2, MKX, FAAH2, MAGEA1, METRN, HS6ST3, LEP, EN2, CYB5R4, PROKR1, WNT9B, NEFM, KRTAP12-4, ZKSCAN7, FOXD3, JADE3, EBF3, LBX1, POU3F1, NOVA2, SLC38A4, SCAND3, CEACAM21, PAX1, SIGLEC12, CUX2, PTPRT, KLHL1, FOXP3, ULBP1, PITX1, LGALS14, USH1G, COL9A1, SLC44A5, CFAP65, CYP1A1, NXPH2, ONECUT1, MYF5, TBX4, CARMIL2, DMRT3, L1CAM, TRPC5, GRIN3A, IGSF21, KCNC2, ADAP2, CHST8, OLIG1, DISP3, LMO1, ALPP, SGCZ, NEUROG2, FBXL15, SCRT1, CEACAM4, SHISA3, HCRTR2, CACNG8, FOXA1, MAOB, ZIC5, C1QL1, CALCA, HBM, MAST1, RUNX3, ATCAY, FAM135B, HOXC11, GAD2, NEFL, OR6S1, BEX5, WT1, LHX4, LHFPL3, TRIM40, RBFOX3, ALX1, IRF4, FGF3, OR1F1, NKX2-3, AWAT1, PAX2, TMEM255A, DRGX, ZIC1, SSTR5, KRTAP5-4, SALL3, PRDM13, FEZF1, CD1D, ASB18, PTF1A, PSD, GALP, PAX9, CD8A, LILRB5, DRD1, SV2C, KCNB1, RAX, GALNT14, SCUBE1, ULBP2, EVX1, DSC3, CBFA2T3, CEACAM5, KRTAP5-5, GPR101, CSMD3, FOXD1, NALF1, VSX2, SKOR1, ALKBH3, PLPPR5, UGT1A7, NOTO, MMEL1, TAFA5, VENTX, MTNR1A, DNER, CNGA3, LHX8, SPAG6, MAGEA10, SLC8A3, VAT1L, CA10, SLC7A14, SYT10, RFX6, GPR119, TMEM255B, INPP4B, KCTD8, PCK1, DPYS, NPAS1, TBR1, FEV, POU3F3, NKX2-1, CABP5, KHDRBS2, SRRM4, FAM187B, ACSF3, GRM4, TNFSF9, ARMCX3, GJA3, UNC93A, PAEP, LHX9, SLC6A5, POU4F3, CAMK1G, DEFB119, KCNH4, PRLHR, FOXL2, WSCD1, TRHDE, SULT4A1, ZFR2, COXFA4L2, INA, JPH3, GABRG1, SLC17A6, DPF1, RIMS4, CNGA2, NPPB, OTX2, FERD3L, BRS3, MAGEE2, GDF7, LCN9, RPH3A, ESAM, NXPH1, GJD2, KCNA7, HMX2, ADAM23, VSX1, SNCB, FLI1, HELT, WIF1, PNPLA5, TMEM132E, SOX3, HTR2C, SLC5A5, BEST2, SIX6, OLIG2, NEUROD4, MAFA, TLX1, PROX1, CHD5, ATOH1, KCNE5, FOXI2, ANKRD34B, PRDM16, ACTC1, CRYBA2, KRTAP10-8, HOXD10, PCDH8, MAP7D2, VGF, ZMAT4, DUOXA2, SLC6A3, TRPC4, MEIS3, RPRML, DLL4, ESM1, BRINP2, ITGB1BP2, IL37, CACNG5, TNMD, LY6H, BHLHE23, BARHL2, NHSL2, ROBO3, FCER2, MARCHF11, CLSTN2, SOX1, LHX2, MAP3K7, CD300LD, ASCL4, VGLL2, GRM8, BTBD17, FOXF1, SHD, OPRD1, VSTM2A, BMP15, OR2V2, GABBR2, HOXA13, ARMCX2, GPX6, SLITRK2, HOXC13, FGF8, DSCAM, NDRG4, SLC12A5, NRXN1, MAL, SLC24A4, LGI3, PADI1, MEGF11, NR2E1, TMEM185A, PDE4C, GPR143, PITX2, BTNL2, PLD5, DQX1, DUOX2, ALOXE3, OTP, PAX5, OTX1, LIN28A, NPHS2, R3HDML, TCF21, TEX13B, GPR158, SLC6A17, RNF220, CACNA1E, IL1RAPL2, CHAT, ADRA2C, PPP1R14C, HOXD13, HNF1B, PRDM12, GPR25, MMP9, NRN1, H2AP, ARX, HBA2, CABP1, GALR2, P2RX2, HTR3A, CRMP1, GRIK3, ST8SIA5, OTOP2, DPYSL5, TLX2, GATA2, CNTNAP5, TLX3, GPR142, CALCB, GRIN1, TCL1B, TCHH, KRTAP10-10, ADAMTS20, CHRDL1, VAX1, TNNI3, MYOD1, IGF2BP3, WNT3, PAX6, SIGLEC8, UNC13A, TNNT1, CBLN1, RNF128, CDX4, PRKCG, KRT72, NPY2R, DIPK2B, GPR50, SORCS3, TSPAN7, PTHLH, SHH, HRH2, CPLX1, NKX3-2, TMEFF2, PRPH, TBC1D21, ACTN2, BSX, FGF17, DBX1, IRS4, ACAN, DUSP9, RAB40A, LHX5, UNC5A, UCN3, GLB1L3, NDP, TMEM196, HTR4, ADGRA1, PRAC1, TRAPPC5, STK33, TERT, GPC5, KCNC1, CLEC2L, INSM1, AMER3, GRIK2, EGR4, RIPPLY2, EPHA5, TMEM47, MYT1, PHOX2B, MC3R, DNAAF3, ESX1, ZMAT1, HTR5A, SYT6, HCRT, SCTR, SOX21, MYO1A, TOX2, CACNA1B, WNT16, MYT1L, ISL1, HOXB13, NEUROD1, TNFRSF9, GRID2, BARHL1, CDH22, TAL1, DLG3, MTCL3, SIX3, CFAP57, ZNF804B, NAT16, HOXC12, EVX2, ZIC4, SP8, KCNJ6, ACOXL, HOXB6, DLX3, PTPRN, CDKN2A, ELAVL2, BTNL9, GPR83, NPTX1, LCE5A, DCC, EMX1, EPHA10, KCNJ1, HAND1, PTPN5, EFNA2, PAX3, OR4D2, ASTN2, MC5R, TCEAL6, CCR3, CD300LF, IGF2BP1, GAD1, GRM3, ASCL1, GDPD2, KCNH7, NKX2-6, PCDH10, KCNH5, PDYN, FGF5, NEUROG3, HHIPL2, HOXB8, LHX1, ERN2, PIWIL1, ZIC2, GDF6, ISL2, SOX2, GSX1, CPNE4, C10orf53, RBM10, KCNK17, ANO4, PRAC2, TSPEAR, UCP1, NKX6-1, PCGF1, FOXB1, APC2, S100G, FSTL4, MBD3L1, HTR1E, FOXE1, OTOP3, PHOX2A, HOXD9, C1orf94, SOX14, HCK, TMEM179, NOS1, SST, POU4F2, HCN2, MATK, CDX2, CCK, B3GNT6, ZACN, KRTAP10-12, BUB3, KCNQ2, FBXL16, PRMT8, RBM20, HS3ST2
Column: pgen.1001369.s008.xls-K27_in_both-Gene_symbol
Caption: lost and 1,502 genes gained K27 mark during luminal lineage commitment (Figure 2B and **Table S1**)  List of genes enriched for K27 mark in CD24+ or CD44+ cells or in both cell types. The excel file contains three worksheets (CD44+K27+, CD24+K27+, and K27+ in both). Gene symbol, RefSeq ID, approved name, and chromosomal location are indicated.(0.40 MB XLS)  Click here for additional data file

Genes (439): KRT9, CST11, MATN4, TFAP2C, AQP4, BHMT, TRIM15, HMGCS2, PCP4, TNFRSF10C, GJC3, HTATIP2, NPSR1, MORC4, TMEM61, OR7C1, EDN1, PANK4, S100A9, ALMS1, SYN1, BMX, CD3G, OR10H1, SPIB, OR4D9, TMEM74B, XKR6, PCDHB1, CLDN9, KRT28, XKR5, CEP72, NOL4, TIGD3, SCGB3A1, PRLR, ASGR2, PCSK9, VAV1, CPAMD8, EBI3, PRSS33, SPPL2C, FCRLB, CDHR2, GALNT6, RIMBP2, TMPRSS13, MYO18B, VAX2, GRM6, KRT19, OVOL1, SLC13A5, SLC5A1, SAXO5, LHFPL5, HRH3, TOX3, FAM3B, ATP8A1, BSPRY, CACNG6, RPRM, RETN, DPH1, GRIP1, BTNL8, CSTF2, PCP4L1, SCGB2A2, FABP1, C1orf74, H1-5, PTCHD4, CYP4F11, CYP27B1, ENTREP1, FOXC1, H3C12, OR4C3, DNAJC22, HTR6, SERPINA11, PHKA2, SLC29A2, OR2AT4, METTL21C, CBLN3, FRMD4A, PAK3, RPL36A, SLC26A1, RIMKLA, KCNK5, SBSN, RTN4RL1, FGF9, TCAP, EEF1A2, MFSD6L, CEACAM7, H2AC16, MAGEA11, SEC13, HES2, FRMD5, LRRC3B, HOOK1, SLC35B4, SLC26A4, USP11, RNASE10, OR1A2, DRD5, BTK, OTUD6A, LILRA1, PTCHD1, PLCH2, LPO, SLITRK2, ARR3, SRCIN1, ESPN, GFI1B, ANO2, TSPAN33, KRTAP4-2, GLP1R, SYNM, PNLIPRP2, ADGRG2, DEFB136, KCNQ1, PADI2, KRTAP10-5, TFAP2A, SLC38A11, GRHL1, CLDN6, YBX2, PGCKA1, ALOX15, GLRA3, KRTAP12-1, P2RY6, FPR2, NOTUM, IGF2BP2, LILRA3, G6PC1, ZNF574, PLA2G4E, MYO5C, PPP1R11, SMC3, CARD11, CEACAM6, H2BC17, LRIT2, RIT2, KCNK9, CLEC4M, ATP6V1B2, MAGEB1, RNF144B, ALOX5, SMPD3, SPINK5, CD300A, DGAT1, RASGEF1A, KCNJ9, TRNP1, SYCN, KCNA10, TAL2, SACK1C, AGBL1, PNMT, AWAT2, SNX31, KRTAP10-4, ZNF232, H2BW1, VPREB1, DMBT1, OVOL2, GCSAM, CHD7, KLF17, BPIFC, H3C11, CT55, GJB3, ASB16, SCRN2, CHRM2, H2AC17, NGEF, NPTXR, RBPJL, SORCS1, ILDR1, GPR12, CYS1, CAPN13, HTATSF1, SATB1, SCN3B, TNFRSF11A, AGGF1, CD300E, MYO3A, RAET1L, GP2, BEX4, MYO16, CYP24A1, JPH2, CYP4F8, OSCAR, SRP68, RGS6, LSR, SYT15, HES5, CCR5, LILRB4, CD3D, CSMD1, RASSF6, CD244, TMEM151A, GLOD5, RTL5, HS3ST4, ADAM7, SPACA1, FRG2C, DACH1, LRTM2, ATP2C2, MUC4, F5, PDZRN4, DMRTC2, SOX11, GRIK5, HLA-DRA, WNT7B, CHP2, KCNS1, CRTAC1, RNASE3, CHRNG, SMIM43, SEMG1, CNFN, B3GAT1, KRTAP4-3, SLC2A4, PRKAB1, PRB2, PABPC1L2A, CLEC1B, SLAMF7, KRTAP17-1, SYT9, SEC11C, H4C13, LCE1A, SNTG2, LTF, FUT9, SLC16A11, TFF1, PPP3R2, ALOX12B, SIDT1, NSDHL, NXPE1, TCEAL2, KLHL14, TTYH1, CARTPT, LILRA5, ERC2, OPA3, FGF16, TBX10, LRRN4, EPS8L1, PJA1, SNRPB2, PDCD1, MYO5B, TRIM28, ZNF649, SLC15A1, AMOT, FATE1, HLA-DQB1, SLC34A2, NLGN4X, GAPDHS, SCGB1D4, LAMP5, IRX1, TTC14, HCN4, BICDL2, HTR3B, CYYR1, CDH4, SYK, GATA3, CRYBB2, SGSM1, KRTAP5-6, B4GALNT4, NCCRP1, BMP1, DRC5, CADPS, ZNF502, CFAP95, PRSS50, SGPP2, STC1, LRRC26, RBM41, SP6, SCGB1D2, KRT14, CCDC60, CRABP1, SELPLG, SLC6A15, UMOD, OR8D4, HRK, PLPP2, SP7, CETN2, SCNN1G, SPHKAP, IL33R, SART1, GYG2, PGLYRP1, FDXR, RPL38, DNAH8, SPATA19, KRTAP4-1, ZNF222, ARMCX5, IL17A, KRTAP10-6, CCR2, SH2D3A, SLC6A19, KREMEN2, MYH14, ANKK1, PGLYRP4, RAB3C, BRINP3, NFATC1, ANKRD29, IMPACT, CLPSL1, BPIFA3, MYCL, CEACAM18, IL5RA, PAQR4, MCF2L, FLT3, CNR1, MINDY3, ESRRB, TBX22, WDR24, PPIE, CADM1, DMAC2, SMARCAL1, NAV2, S100A8, FFAR4, ZNF283, FAM181A, UCN, BTC, DEFB123, GABRB1, ARID3C, SIGLEC10, RGS9, NYX, KSR2, ACMSD, SEMA4F, PRSS21, NLRC4, ACTR5, FGF19, RNF39, DCTN3, SCAMP5, MBIP, CNTN5, M1AP, PRAMEF12, WNK4, PBDC1, MAB21L3, DPPA5, SLC14A1, CACNG4, HEMGN, CTNND2, SEMA3E, LYPD4, CD1A, GRAP2, RIC3, CNMD, OR1I1, PRG3, OR7G3, OR4L1, ARHGEF15, POTEA, VGLL1
Column: pgen.1001369.s008.xls-CD44_K27-Gene_symbol

Genes (1405): CYSRT1, CLEC10A, SELE, SSTR2, HPSE2, IKBKG, TSBP1, DPYSL4, XPNPEP2, SLC26A9, PDE1B, DLK2, GRM1, SHMT2, SHISAL2A, ITM2A, TMEM178A, UMODL1, OR13H1, FAT4, SPIN3, FN1, NRG1, TMEM190, TCEAL8, NGF, DBH, CIZ1, RASGRF2, GML, GCM2, RRAD, ST8SIA2, PCDH7, PGA3, ADAM11, CCL24, COL12A1, NPVF, PTH2, ACKR1, NR0B1, CDH8, DLK1, SYT13, TSHZ3, ATP4A, DGAT2L6, MSC, ZFPM2, HOXD3, SCG3, TRIM68, TCEAL1, RFLNA, HFM1, NPBWR1, FFAR2, DEFA3, DOCK10, CHCHD7, XCL1, CA7, NR2F1, KRTAP10-11, ZNF12, MACF1, KCNK13, MYO1F, PSMD6, PIK3R5, RNF212, P3H3, CD300LB, UNC5B, SLC36A2, MAP7D3, CRHBP, CFAP46, RCSD1, KCNMB1, CLDN2, FAM163B, SATB2, SHOX2, NPAS4, KCNAB2, KL, SLC38A5, USH1C, ATP4B, KIRREL1, BCAT1, GCNA, DMRT2, C1QC, HOXD1, CAMK4, RAB37, GJB6, GNG13, CACNB4, SMOC2, HOXC8, HOATZ, CNIH3, MRPL16, GPR149, CACNA1G, FLRT2, ADAM33, ARHGAP20, CYP4X1, FGF13, HOXA11, CDC20B, KRT3, JAM3, SOBP, PTGDR, TRMO, GPR139, ATP1B2, NXNL1, CRH, ITIH1, SPOCK1, NSG1, GALR1, TBX2, FCN1, PRRG1, CCDC197, HS3ST3A1, SALL2, PNPT1, CTAG2, ITGAD, PRKCB, SERPINE2, BARX1, HEPH, ACTA1, SVEP1, SOX7, FOXR2, TTBK1, CD93, VCX, KNDC1, KDELR1, LCE3A, GFRA4, TAS2R60, MITF, KRT27, KIF26B, DEK, KCNA4, SF3B2, MMD2, FAM184B, MSX1, SLIT3, GPR173, ZNRF4, RSPO1, PCBP3, DNTT, WASF3, GRP, PLAG1, LONRF3, CPXM1, KANK4, ISLR2, CLDN5, TENM4, SYNPR, CYP2W1, CHN2, DLX4, ADRB3, CYP2S1, MT1H, PCDHGA1, DENND2A, SIX1, ASIC1, PIK3R6, ITGA11, TCHHL1, RSPO4, PTPRD, RPS4X, FZD10, CHRNA6, COL13A1, ANK2, GRIN2C, OR52M1, ADARB2, SLC38A8, TIMP3, SH3RF3, DSCAML1, GPC4, ASTN1, TRPC7, PARVG, WNT2, CACNA2D3, ITGA4, FAM163A, CCDC42, C1QB, PDE2A, ZC3H12B, TNNT3, NKAIN2, B3GAT2, PIM2, FHOD3, MPPED1, RNF175, CSMD2, POPDC1, DOK6, TBX18, SDR16C5, ZNF678, MADCAM1, GRPEL2, MMP28, PRDM6, PDE3B, FGG, DYNLT5, BGN, LGR6, TBX5, JCAD, RAB3IL1, IL9, ADAMTS2, ILDR2, CIMIP1, OR2AG1, CFAP90, PLEK, CBX2, FOXQ1, FGF12, GDNF, NR5A2, NEURL1, ARHGEF7, FBLN1, HAPLN4, ADAMTS5, CBX4, DCTN2, MUC17, OCA2, COX6A2, GRXCR1, OPALIN, LAMC3, TAF9B, SLC22A15, TMTC1, RPP30, NKX2-8, ZNF280A, PCDH9, PDE3A, CD40LG, KY, COL20A1, MYO1H, IL2RG, ODAD2, MRGPRE, AMELX, ATP6AP2, OR51L1, CRYBA4, AIRE, FLT1, GALNT15, SLC6A7, AJAP1, TP73, PROP1, CDCA7, OSR2, ASXL3, TMIGD2, PNMA2, MLC1, GFI1, CNTNAP2, ZEB2, RAB11FIP4, SYT14, TRIM9, CORO6, NRSN1, SHISAL1, NKAIN3, PLPPR4, FSD1, MMP25, ZNF423, ESYT3, CHRDL2, PPP4R3C, KCNT1, CHST13, TNNT2, TMEM243, OR10H3, ELK1, NGFR, BMPR1B, RIMS2, THBS4, EREG, LANCL3, ALKBH8, SLITRK3, KLF14, NXPH4, PHF21B, GPR6, IGF2, AXL, LAYN, CACNA1C, C7orf57, DRP2, FAM78A, SNAI2, IFI27L2, CDO1, BNC2, NTNG2, GSX2, UGT3A2, ATP8B3, SHE, RDH8, ACTL6B, ITGA7, ITK, FTSJ1, SPSB4, CDH10, FEZ1, ADRA1D, LGALS13, GABRG2, DNAJC5G, SCRT2, CYP11B2, PRR18, PCYT1B, CASQ2, CDH11, CDH6, IFNL2, FNDC1, ANKS4B, MRGPRX4, UPK1A, AFF2, COL1A1, NUDT10, CDH20, PAQR8, DOCK3, GBX1, NRG3, NPM3, GRID1, KCNH1, SLC9A3, CRIPTO3, OR2T11, SLITRK4, NPY, RP1L1, STK32A, BCLAF3, RAI2, FGF10, FHL1, HDAC8, ST8SIA4, CNEP1R1, FGF2, HOXA10, RPS6KA3, RGS22, AFAP1L1, KCNIP1, PROK2, GLT8D2, LRRTM1, PCDHGA3, MYL10, PIN4, KCNA1, LRRC15, PLS3, ST18, CD99L2, AHSP, CPED1, ZEB1, MED31, PHOSPHO1, SYCP1, LRRC4B, OTC, DOCK2, PRAP1, ABCC8, SCFD2, RBMX2, RSPO2, OR6B3, AKAP12, COL4A1, OR1D2, OGDHL, TBX21, NEU4, MPP2, GABRG3, PELO, POU2F2, JPH4, ADM, KIF5A, PDE10A, TLL2, ADAMTSL2, IL1A, BASP1, IFI27, FOXE3, HOXD8, SOST, PRDM8, CDH2, NRXN2, SLC16A12, HOXC10, RGS7, PNOC, PNCK, NUP58, ATP6V1C2, HLX, EPDR1, RGS17, CHST11, KCNMB2, LVRN, TMEM132D, TMEM92, TRARG1, GRIN2A, GALNT17, NTRK1, OR2Y1, PNLIPRP1, FAT3, F13A1, MYL2, COL4A2, ADGRD1, NTSR1, PKIA, EGFL7, PEX5L, MTMR6, WFIKKN2, GRIA4, NKX6-2, NPHS1, DKK1, SLC30A10, AGAP2, CCL1, CBLN4, ALX4, TCL1A, LPAR3, AHSG, PIK3CD, CLDN18, CCND2, SERPINA12, TLCD3B, KCNMA1, SPOCK2, CCDC90B, SH3KBP1, TCF4, TMPRSS6, THY1, SSTR4, TMEM130, ZSCAN1, EHD2, ROBO1, MAGEB2, NRP2, SLC22A9, CDH16, TMEM222, TSPAN31, CCKAR, CDH15, C7orf33, RSPO3, WNT10B, COL15A1, SYNDIG1, AMPH, SYNDIG1L, AVPR1A, TAC1, PRRX1, TFAP2D, FOXC2, HTR1B, PRTN3, MFAP5, NTNG1, MAGEB10, GDA, LCN1, C1orf87, OXR1, ELOVL2, RCVRN, SLC17A7, SGO2, INAVA, PCDHAC1, CLC, RHBDL3, ADD2, ZNF322, AKAP4, ASPHD2, NR5A1, IL12RB1, CYP4F3, SPRR1A, ATRNL1, HAP1, IRX4, KCNV1, NTF3, CCNP, CYP17A1, GALNT12, SYT2, PSAPL1, SCML1, IL10RA, PCDHGB2, JAZF1, PRKG1, ZC4H2, ASIC4, EPO, ARL14EP, C2CD4C, ST6GAL2, FAM43B, PID1, OR8B4, COL14A1, TMEM250, SLC24A2, MME, ZFP42, WFDC1, DGKI, GRPR, ARFGAP1, SFRP2, RASGRP4, CDKN2B, OSR1, NKX2-4, HTR7, RNF157, SIGLEC6, ADAMTS18, TMEM273, PRSS16, CELF5, OTOP1, PLCB2, TESC, ICOS, COL5A1, GSG1L, SORCS2, EDIL3, CASK, MED4, KNCN, SLC2A2, TCF15, EDARADD, DENND1C, ST8SIA3, PTPRO, CD200, C17orf100, BHLHE22, CCL16, FAM216B, EGFL6, LIN7A, OR12D2, PTPRM, CCNB3, SLC35G1, ETV5, ADCYAP1R1, RALYL, GRIP2, LRRC30, ELFN1, LINGO3, MYH6, DRD2, RFTN1, MRGPRF, BOLL, C14orf132, SLC22A3, TAGAP, TCEAL3, HLA-DQB2, ZSCAN4, OR8B2, RYR3, INSRR, LMO2, HSPA12B, SCGB1D1, ITGA8, LRRC3, RNF182, H2AC25, PCDHGB3, ZNF175, GNG4, PRSS3, OLFM3, SMAP1, KLK4, UROC1, ELMO1, SHANK1, CMKLR1, NID1, ITGA1, FABP5, CYP26B1, GJC1, RXFP3, ACADL, SLC6A18, ADRA2B, CLTRN, HS3ST6, CHGB, TWIST1, CSHL1, SFRP4, TMEM38B, SRD5A2, TEKT1, SLC22A11, NEUROD6, IL36G, CEMIP, RORB, LMOD1, SULF1, ICAM4, KCNH3, CCKBR, C12orf42, RIMS1, PPP1R2C, SENP7, KCNN1, SP5, LRTM1, GKN1, LBH, SCUBE3, KRTAP10-7, CTLA4, CRLF1, EPHA4, APBB1IP, KPRP, TMC3, PCDH20, KIRREL2, MINAR1, MT1G, C1QL2, HAS2, PKHD1L1, GABRD, CNRIP1, CHRNA7, NRDC, CYP2E1, NPTX2, RTL9, BAALC, SSTR1, PRRG3, MAB21L1, KCNK15, DNAJB8, IGDCC3, CCSAP, FOXJ1, FMN2, SLC6A1, COMP, SRXN1, PTPRN2, SIGLEC9, DPP10, SYPL2, GREM2, HECW1, GRAMD1B, BEGAIN, PCDHGA5, OR4D1, OR6B2, CAPN6, ABCC3, PLA2G2A, FFAR3, RTL8A, GJB2, FRMD7, HDC, CCDC184, BRSK2, CHST7, ABCC9, LTK, C2orf66, SELENOV, RSAD2, UGT1A10, CCDC181, DCN, SPATS1, PCSK2, GFRA1, PKD2L1, HES3, MAPT, NEUROG1, TMEM163, SLC35F1, JAKMIP1, OR52I2, KIR3DL1, VSIG2, AGMO, CHL1, OR52L1, CIDEA, ZNF518B, AIM2, SNX19, SKIC8, DPF3, FILIP1L, GALNT9, CD209, TCEAL7, ELOVL4, DGKK, AARS2, SLC27A6, CA4, ASB4, KRTAP10-1, FOXF2, ALX3, CDH13, ZDHHC22, TMEM59L, C1QTNF4, FXYD6, TNNC2, SYCE1, TMEM164, GREM1, NHS, PLPP4, TTC9B, EPHA6, NBEA, PEAR1, HEPN1, PRELID3A, CNKSR2, VIPR2, PAK5, MGARP, NGB, BMPER, NT5C1A, CFAP74, STXBP6, MAP6, KLK3, KLK1, COL24A1, BCL11B, VSIG4, MID1, APOB, SFTPD, CD48, SALL1, ICOSLG, TMEM215, SLC2A14, LRP4, DEFB126, MCOLN2, PCSK5, FCRL3, RBMXL2, GPR162, SLC6A4, KCNS2, LILRA6, MAS1L, DDX53, PODN, G6PD, KCNK18, HOXD4, PAGE3, KCNE3, ACD, SYT1, GRIN2D, BPIFB1, GPR88, ARHGAP45, KIF17, ZNF334, CHN1, GIP, CTNNBL1, GPR32, ADRA2A, SPOCK3, PDZD4, PTPRS, ZNF804A, HCN1, BMP7, ADGRB3, NUDT11, CD163, KANK3, GAB3, HES7, ECEL1, TAC3, STXBP5L, CLEC3A, PPP4R4, MDGA1, CNTN1, GJA10, MCF2, ADGRE1, DLL3, SLC6A13, MIXL1, OR51D1, SPRR2G, PRKG2, PCSK1, ADGRA2, CH25H, TCERG1L, GLI1, BCDIN3D, RELN, NECAB1, SNAP25, MOV10L1, PTH2R, MAGEB3, H2BC26, KLK15, DACT3, HAPLN2, ALG13, SFRP5, GDF10, SLC18A3, SLN, ZBTB32, EMX2, VSTM4, CCDC63, S1PR1, BEX1, MCHR2, B4GALNT3, UMPS, OR1G1, OPRM1, VSTM2L, OTOR, MYO10, DACT2, OR10A6, KCNK3, ADAMTS8, HBQ1, EDN3, DKK2, HYDIN, B4GALNT2, B4GALNT1, GABRR3, HTR2A, EBF2, ESS2, TRIM36, EMILIN2, DCSTAMP, SNTG1, MMP16, NOG, RTN1, LCN10, SIGLEC7, HSD17B10, PCDH19, HEYL, C3orf70, KPLCE, UNC80, NTRK3, MEOX2, SMPX, GABRA2, HOXB5, PLXNA4, MLN, DLGAP4, XAGE5, SULT1C2, AMN, MTX3, MAMLD1, IRAK1, TENT4A, TAFA2, TNN, NID2, PAGE1, MTR, F7, RTL3, CTHRC1, LILRB2, LHFPL4, RGS4, TRPM3, GIMAP8, PTH1R, CHGA, TRMT10C, SIX2, GPRIN1, MBL2, ADCY1, NAALAD2, AMZ1, AMH, PNMA3, DNAL4, MARCHF4, SALL4, LRCH2, VCF2, CLTCL1, SCD, GPX5, CPVL, SCN5A, TRPM2, MEDAG, DACH2, KCNA6, STK32B, PROK1, OR10P1, FRG2B, SPECC1, IGSF9B, PLA2G4D, COL25A1, KRT26, WNT3A, COL5A3, MTNR1B, STMN2, CPNE5, GABRA3, THBD, LDB2, LYZL4, GRIA1, APLN, PPP2R2C, TDRD10, LHCGR, TSLP, HNF4A, RSRC1, ANGPT4, ANK1, OR56A1, OXTR, EN1, CBLL2, XAGE3, CD200R1, GALNTL6, GAL3ST3, MTMR9, MT3, CST4, HMGA2, MAOA, APCS, SAMD11, TM6SF1, MAGEE1, MNX1, MUC6, ALAS2, DKK3, POU2AF1, DOC2A, CALY, GUCY1A2, ASB9, PALM2AKAP2, CAMK2B, INTS6L, PWWP3B, CHRNA4, ELFN2, GUCY2F, COL1A2, PCDH15, ZCCHC12, NOVA1, PCDHGA6, C1R, TREM2, ZFP92, SYT3, ELMOD1, GABRA5, HLA-G, CLCN4, PUS3, SEMA5B, HCCS, JSRP1, TAFA4, NETO1, PANX3, SYCP2L, CDA, MYL7, ELAVL4, MICU2, SLC9A6, BTG4, PLXNC1, TRIM67, EPHA3, PENK, HIPK2, NPHP4, SCARF2, COL11A1, EGR2, TSPAN2, EYA1, MAG, ANKS6, ADAMTS15, PAG1, DDX25, SSU72, WNT11, KCND1, SPEG, INSM2, GPR45, IL1RAPL1, PKDREJ, TFR2, TTF1, DNM1, EPB41L3, GRM7, DOK7, POLA1, GLT1D1, GRIA3, DBX2, CNN1, IL12B, GABRA1, TEX15, UGT1A1, PIGA, SEMA6D, FBXO39, COG2, MAS1, CITED1, NODAL, SRPX2, GJD4, RXRG, SAMD5, PCDHGA2, CPZ, PKLR, GPR85, NYAP2, PHYHIP, ATOH8, TNR, ALPL, OR2D2, PIR, ARPP21, CDCA7L, CKAP2L, FIBCD1, FBXL7, CTNNA2, MAP1A, BNC1, CCBE1, EIF3M, BNIP5, ISM2, LGSN, NOS3, DHH, PAQR9, CALN1, CCM2L, BDKRB1, GRIN3B, FOXP2, RYR1, VWC2, PPM1E, BEND6, TRIM71, CFAP161, FAM162B, ARL13A, TLR8, SLC1A2, PRUNE2, RFPL2, FGF14, ELAVL3, FAM9C, HS3ST3B1, C14orf180, NLRP3, ABCB5, IL1B, HBA1, HAS1, CRHR2, TLL1, YPEL4, STX1B, DIO3, TCEAL5, WNT1, GATA1, LRRC71, RADIL, HEPACAM, LECT2, SLITRK1, HAND2, LRFN5, CHRD, CCDC178, RAB33A, SNAI3, GDAP1L1, PDE6B, SNX20, CALB1, ABCB4, SLC8A2, ATXN3L, KIF26A, USP26, EFNB1, PIANP, FFAR1, ADCY5, PORCN, KCNA2, ELN, GIMAP7, GALNT13, TACR1, ZNF121, EGFLAM, KCNT2, OR9I1, BEAN1, OR6A2, TREML2, FOXD2, TPSD1, ADGRB1, MCF2L2, SNCA, TSPYL2, PZP, PPP1R16B, ANXA2R, LHX6, DLEU7, C16orf78, NELL1, SLIT1, TMEM151B, FRRS1L, VMO1, PHACTR1, CD70, KCNK16, SEZ6, CEP135, LEF1, OR5AP2, OR2C1, CPNE7, SYT5, MMP8, ZXDA, OLFM1, HPCA, FKBP1A, LGI2, PCOLCE2, NACA2, THPO, ADCY2, VASH1, KCNB2, FXYD7, UCHL1, VN1R4, FRMPD4, BEND4, ANKRD45, SYN2, ADCY8, FXYD1, GFRA2, SLC22A2, FGFR3, PON1, DAPK1, MOXD1, DMRTA1, MRPS22, CYP4F22, PNMA5, POMC, PKNOX2, APLNR, WSCD2, EPAS1, PXDN, EDAR, EBF1, GPNMB, ADAMTSL3, TBX15, NEXMIF, ADAM19, CELF4, ABCG4, FDPS, CREB3L3, TMEM35A, LGR5, EFR3B, ADGRE3, MGAT5B, KRTAP5-3, IL11, SLC35D3, ATP2B3, MYOCD, ALDH1L2, FSTL5, HOXC9, HPCAL4, NKD1, FYRD1, NKX3-1, CDH23, CHM, UTS2R, GSC, NKAIN4, SOHLH1, PAX4, WNT10A, TMEM100, EYA4, BMP6, HHIP, OR10H2, LIN28B, OR2B11, PARD6A, CRYM, ROBO2, MAN1C1, UTF1, GIMAP1, KASH5, CHRNA3, ICAM5, STK39, AR, UXT, OR7G1, UGT3A1, PDPN, SLC34A3, SCML4, ERG, NAP1L2, GLRA1, ZFHX4, RUNX1T1, SKIDA1, NPPC, WNT7A, P4HA3, GPA33, OR51I2, ABT1, KIAA1614, PDRG1, CALCR, PPFIA2
Column: pgen.1001369.s008.xls-CD24_K27-Gene_symbol

Genes (25): NRCAM, SCAMP5, GDNF, TFAP4, BMP4, MAG, HAND1, HTRA1, SP3, MMP2, PCSK6, KCNB1, NRTN, KLF4, A2M, COL4A1, COL4A2, SP1, SRF, SOX10, REST, CREB1, ADAMTS1, PAX1, TCF3
Column: pgen.1001369.s009.xls-Interactome_objects-CD24_K27
Caption: cells types were functionally distinct based on DAVID bioinformatics (Figure 2C) and MetaCore [29] (**Table S2**)  Summary of GeneGo pathway, network, and interactome analysis for K27-enriched genes. The excel file contains multiple worksheets. GeneGo processes and canonical pathway maps are listed with p-values indicating the significance of enrichment for K27 enriched genes. Functional enrichment analysis by protein class. r: number of genes showing indicated class in the list, n: total number of genes in the list, R: number of genes showing indicated class in the background list, N: total number of genes in the background list, mean value for hypergeometric distribution (n*R/N), z-score: z-score ((r-mean)/sqrt(variance)), p-value probability to have the given value of r or higher (or lower for negative z-score). Average connectivity, number of overconnected objects, and name of overconnected objects for each list.(1.30 MB XLS)  Click here for additional data file

Genes (29): CPT1B, ITPRIPL2, FZD5, DTX1, MYOM1, REXO1, COL1A2, UFSP1, TCTN1, CLDN15, G0S2, ITGA5, GRIK2, SPARC, CPAMD8, LAG3, TULP3, ZNF496, TVP23A, COL21A1, TRARG1, SLFN12, ADGRA1, TET1, NHLRC1, HIC1, ZNF600, FOXI2, ACVRL1
Column: pgen.1001369.s014.xls-DMR_CD24Met-PromoterDMR
Caption: 42 and 82 genes in CD24+ cells using p<0.00001 as a threshold for DMRs (**Table S7**)  List of genes associated with DMRs and K27-enriched regions. The file contains seven worksheets. Complete list of DMRs identified in CD44+ (1) and CD24+ (2) cells. List of DMR (-log10(p-value)>5) hypermethylated in CD24+ cells (CD24Met) (1) and DMR hypermethylated in CD44+ cells (CD44Met) (2). ID, -log10 (p-value), chromosomal location of the DMR, genes with the DMR in their promoter regions, genes with the DMR in their gene body regions, overlap with CpG island (P: yes, N: no), tag count in each MSDK-Seq library are indicated. Genes with DMR hypermethylated in CD24+ cells (CD24Met) in genebody (3) and promoter (4) and genes with DMR hypermethylated in CD44+ cells (CD44Met) in genebody (5) and promoter region (6). Gene symbol, RefSeq ID, gene description, and chromosomal location are indicated. (7) List of genes differentially expressed and associated with DMR and histone modifications. Genes showing DMR in promoter or genebody and also showing differentially expression between CD44+ and CD24+ cells. Gene symbol, RefSeq ID, gene description, chromosomal location, differential expression patterns and histone K27 enrichment (P: positive, N: negative) in their promoter regions in CD44+ cell and CD24+ cells are indicated. Data from Tables S3 and S5 are integrated into this table.(0.23 MB XLS)  Click here for additional data file

Genes (74): CHKB, USP4, FOXP4, TAOK3, MAGI1, PRSS27, KCNQ4, DMTN, GRAMD4, RORB, NEURL3, TELO2, MEIS1, PSMD14, ACHE, BCL3, UNCX, AGRN, TMPRSS9, DNM2, HCN4, RAP1GAP2, RHBDL3, IRX4, COL9A2, DOT1L, SERPINH1, KCNN3, LMNTD2, LMX1B, MAPRE2, ELK3, PLB1, C1QL1, MNMIP1, VWA1, PPP1R13L, CASZ1, ZFYVE28, TNK1, INPP5A, WNT3, RCSD1, KLF16, AKT1, KIF1A, NHERF2, PRKCZ, SLC67A1, TTC38, NFIC, B3GNT3, ZNF771, MCF2L, RBPJL, ZNF467, KCNQ1, WNT6, CTU1, CD6, LPAR5, GNG7, RFX1, MRTFA, CRIP2, PDXDC1, EPS8L1, RAI1, ATXN7, SH3RF2, PTPRF, RAMP1, KCNAB2, ATP2A3
Column: pgen.1001369.s014.xls-DMR_CD24Met-GeneBodyDMR

Genes (83): HOXA10, ALX4, PTPRE, WRAP73, MUC20, SHMT2, PRMT2IP, EDN2, KY, GAL, AGAP2, ARHGAP20, HOXD3, FBXO34, FZD1, PHLDA2, PROM2, KRT7, EN1, PHIP, WDR6, RPS6KA4, ZNF136, GPRC5A, BPNT2, SRRT, RHBG, ADM, RHPN1, TC2N, KRT15, R3HCC1, EBF3, SLC40A1, CNOT8, GBX1, CSMD1, IL36R, KRTAP12-1, SALL1, PITX2, JPH4, EDN1, KPNB1, KCNG1, NOS1, RASSF1, PPARA, VSIR, CHAD, SLC35E1, SOX10, SLC33A2, TARDBP, NEO1, KCTD3, SFMBT2, SPATA32, CRACR2B, PCNA, CLIP4, ZNF414, PRKCD, ANP32E, SYT8, CDC50B, NBL1, AMPD3, GPR135, MYCBP2, TOX2, HOXD4, HTRA4, GRK3, KLF4, MTMR7, GPR37, EIF5A, FXYD7, BCL7A, RPL36, HOXA7, TTC7A
Column: pgen.1001369.s014.xls-DMR_CD44Met-PromoterDMR

Genes (116): DNM1, SLC29A3, MEDAG, CNNM4, KLF5, KCNQ2, COL5A1, CUL4A, SIRT2, TSPEAR, PNPLA7, TMEM129, ACOT7, NXPH4, PARVB, SOX9, NIPAL3, TMEM143, HSPA12B, SHANK1, LRRN4, MTCL2, MTHFSD, SIPA1, SLC29A4, EBF2, PNPLA2, PRKN, CFAP65, COLEC12, TRAM2, CHST8, MAPK13, SZRD1, SLC35D4, TBC1D24, BCAT1, TAFA5, CACNA1D, SEMA5B, FMNL1, NRGN, TNFRSF10C, RSRC1, ACSF2, HHIPL1, MYO1D, PIP5K1C, SIX2, FTCD, ISLR2, TRAF3IP2, KIF26A, SLC2A11, RASIP1, C1QL4, GLO1, ZMYND10, KIRREL3, ROR1, WIPF3, CMIP, NHSL3, F10, ADRA1B, KCNQ1, ADGRG7, DCHS1, OAZ1, SAXO4, CORO2A, LONP1, GAREM1, PTPRN2, CFAP299, ZEB2, MNX1, COL4A2, P4HTM, OPA3, KCNIP4, KRT19, ZFYVE21, MUC4, SCARF2, GPRC5B, TLR9, ADCY4, FNDC1, JMY, PEAR1, CCDC88C, NHERF1, GPT, SIM1, CDC42BPB, IGDCC4, ADORA2B, PACS2, ARHGEF10L, RAB31, ADGRA2, NPHP4, WWC1, ENDOD1, UNKL, HOXD3, CHD5, INSM1, SAC3D1, HLX, TBX2, C1orf174, CCDC28B, FXYD1, ADAM33
Column: pgen.1001369.s014.xls-DMR_CD44Met-GeneBodyDMR

Genes (78): MAPRE2, RBPJL, AGRN, RCSD1, PRR5, ATP2A3, PTPRF, DOT1L, TMPRSS9, AKT1, TAOK3, DNM2, NFIC, ELK3, ZNF771, C1QL1, EPS8L1, LMX1B, IRX4, KIF1A, INPP5A, RAP1GAP2, PPP1R13L, KLF16, CRIP2, ATXN7, TNK1, ZNF467, SH3RF2, PRKCZ, KCNN3, SLC67A1, PDXDC1, RORB, LMNTD2, ZFYVE28, PRSS27, PSMD14, DMTN, PLB1, HOXC4, MNMIP1, NHERF2, USP4, BCL3, TTC38, CASZ1, KCNQ4, FOXP4, HOXC6, RHBDL3, COL9A2, SERPINH1, C19orf25, B3GNT3, LPAR5, GNG7, EVA1B, MCF2L, APC2, MRTFA, CTU1, RFX1, KCNAB2, GRAMD4, CHKB, VWA1, ACHE, RAMP1, HCN4, CD6, MAGI1, WNT6, MEIS1, HOXC5, RAI1, KCNQ1, TELO2
Column: pgen.1001369.s014.xls-CD24_body_Met-Gene_symbol

Paper: PMC3080862 (part 1 of 2)
